Paper: PMC11914289
Source: Rummagene, which extracts columns of genes from supplementary tables. Genes are given as human symbols even where the study used another organism, and not in the table's order.

Column: mmc1.pdf-0-GENE
Genes (6): GAPDH CD68 DCN AMH BMP15 NR2F2
